Source: Rummagene, which extracts columns of genes from supplementary tables. Genes are given as human symbols even where the study used another organism, and not in the table's order.

Genes (6): MAGEA1, GAGE7, UCHL1, SOX2, TP53, DDX53
Column: atm-09-22-1673.nxml--Autoantibody
Caption: while those of the SCLC subgroup were two times higher than those of SCC (**Table 3**)  Differences in the autoantibody levels among the various subtypesP53PGP9.5SOX2GAGE7GBU4-5MAGEA1CAGE

Paper: PMC8667094
